Paper: PMC8529799
Gene lists read by software from the paper's tables and supplementary files (Rummagene). Names were converted to human gene symbols, whatever the organism studied; row order is not kept.

Column: 12920_2021_1071_MOESM5_ESM.docx-2-Gene_Name
Caption: 747,816 variants were included in Quality Control (QC) and **5**  Additional file 5: Table S1. Overview over SNPs exploratively associated with POD in GWAS approach. Table S2. Overview over SNPs exploratively associated with POCD in GWAS approach. Table S3. Overview of the total number of SNPs examined per cholinergic gene
Genes (15): ACHE CHAT CHRM1 CHRM2 CHRM3 CHRM4 CHRM5 CHRNA3 CHRNA4 CHRNA6 CHRNA7 CHRNB2 CHRNB4 SLC18A3 SLC5A7
